Paper: PMC5780023
Source: Rummagene, which extracts columns of genes from supplementary tables. Genes are given as human symbols even where the study used another organism, and not in the table's order.

Column: or-38-05-2705.nxml--Gene
Caption: downregulated (>2-fold) after 24 h of PF-3758309 treatment in SH-SY5Y cells (Tables II and **III**)  Genes downregulated in SH-SY5Y cells treated with PF-3758309 compared with the DMSO control groupTNFSF8TNFSF18TNFRSF10DCARD6Bcl2-A1BCLAF1Bcl2L1SOCS3BIRC3AZU1CASP6BCL3NFKB1CEBPBAATFSTAMBPPIM2RIPK2CASP1IFI16
Genes (18): AATF, AZU1, BCL3, BCLAF1, BIRC3, CARD6, CASP1, CASP6, CEBPB, IFI16, NFKB1, PIM2, RIPK2, SOCS3, STAMBP, TNFRSF10D, TNFSF18, TNFSF8
